Paper: PMC5523063
Source: Rummagene, which extracts columns of genes from supplementary tables. Genes are given as human symbols even where the study used another organism, and not in the table's order.

Column: oncsis201730x1.docx-2-Up-regulated_1
Caption: Click here for additional data file
Genes (16): ACSL1, ARMH4, DNAI7, EFR3B, H2AC11, H2AC18, H2AC6, H2BC21, H2BC5, IQCN, IQUB, MORN5, PEG10, ROPN1L, TMEM132B, ZCCHC24

Column: oncsis201730x1.docx-2-Down-regulated_1
Caption: Click here for additional data file
Genes (14): ACSL5, ADGRG5, BCO1, COL17A1, DLL3, ENAM, ENPP3, GPNMB, GPX2, HEPACAM2, INHBE, INSM1, PHEX, ST18
